Gene lists read by software from the paper's tables and supplementary files (Rummagene). Names were converted to human gene symbols, whatever the organism studied; row order is not kept.

Genes (27): GABRE, GABRA5, GABRR2, GABRA6, GABRR1, GABRA2, GABBR2, SLC6A11, GABRB3, GABRA1, GABRG1, GABRD, GABRB2, GABRA4, GABRQ, GABBR1, GABRG3, ALDH5A1, GABRG2, GABRA3, SLC32A1, GABRR3, GAD2, SLC6A12, GABRB1, GABRP, SLC6A13
Column: 1465-9921-11-150.nxml--Unnamed_1
Caption: categorized GABAergic system-related genes into 4 groups: synthesis, receptor, transport, metabolism (Figure 1, Table **2**)  Expression of GABAergic System Genes in Large Airway and Small Airway Epithelium of Healthy Smokers Compared to Healthy Nonsmokers1Gene symbolGAD65GAD67GABRA1GABRA2GABRA3GABRA4GABRA5GABRA6GABRB1GABRB2GABRB3GABRG1GABRG2GABRG3GABREGABRQGABRDGABRPGABRR1GABRR2GABRR3GABBR1GABBR2GAT-1GAT-2GAT-3BGT-1VGATGABA-TALDH5A1

Paper: PMC2988726
